Gene lists read by software from the paper's tables and supplementary files (Rummagene). Names were converted to human gene symbols, whatever the organism studied; row order is not kept.

Genes (50): GDNF, PIGF, IL6, ABCB1, MIF, HTR2A, IGF1, LRG1, MTHFR, KDR, GOT1, IL18, APOA1, IL1B, IGF1R, TPH2, NEUROG3, APOC2, S100B, IL4, VEGFA, TNF, CFB, FNDC5, GSN, ADIPOQ, CAT, IL10, LEP, CFH, INS, HTR3D, HP, TTR, NPY, SLC6A4, CREB1, NGF, FGA, GPT, ENO2, SERPINA3, TAC1, HTR2C, APOA4, SAA1, CRP, IFNG, SERPINE1, NTRK2
Column: Table_1.docx-0-gene
Caption: literature and through manual data mining (detailed information of risk-related genes is listed within **Supplementary Table 1**)  Click here for additional data file

Paper: PMC7870784
